Gene lists read by software from the paper's tables and supplementary files (Rummagene). Names were converted to human gene symbols, whatever the organism studied; row order is not kept.

Genes (226): KIAA2012, CFAP126, DNAH12, TTC34, NEK11, APOBEC4, SDR42E2, SPA17, VWA3A, DNAAF8, CCDC74B, CIMIP6, TSNAXIP1, MAPK15, ZBBX, RGS22, MARCHF10, DNAH6, DRC10, IQCH, CFAP263, DNAAF6, PIH1D2, CFAP53, ZFHX2, FAM81B, CFAP57, CFAP20DC, IQUB, DTHD1, FRMPD2, DRC9, CFAP43, TMEM270, C11orf16, WDR93, FBXO15, CFAP144, CCDC146, PPIL6, DRC2, SAXO4, BTG4, FLACC1, NME9, DRC1, LRRC46, CFAP251, CFAP141, FBXL13, ZNF487, DNAJB13, LRRC74B, CABCOCO1, TIGD4, DEUP1, SPATS1, ZNF273, CCDC60, EFHC2, CCDC148, SPAG6, CFAP184, CCDC81, C6orf118, LCA5L, PACRG, VWA3B, LRRC18, LRRC34, FANK1, ECT2L, UBXN10, DCDC1, TSGA10, ODAD1, TEX9, CFAP100, MDH1B, RSPH9, WDR38, CFAP91, DNAI3, EFHC1, PIERCE1, CCDC24, CFAP65, SPATA17, CFAP206, DNAI2, KIF24, CFAP276, MORN5, TTC29, CDHR3, FHAD1, SPACA9, MORN3, ZMYND12, CAPSL, ANKFN1, NEK10, SPATA18, RSPH14, ODAD4, CFAP45, ZMYND10, CIMIP1, DNAI4, AKAP14, LRRC43, SPAG8, ZC2HC1C, CFAP54, TEKT3, DNAH2, SPMIP6, STK33, ROPN1L, NEK5, HYDIN, PRR29, ANKUB1, AK8, MNS1, DNAAF1, CCDC40, CFAP99, ARMC2, CCDC13, CATIP, CATSPERD, CFAP90, EFHB, MAP3K19, LMNTD1, CFAP300, LRRC71, LRRIQ1, LEKR1, AGBL2, LRGUK, BBOF1, ZNF474, ODAD3, IL5RA, SAXO2, DYNLRB2, RSPH1, CFAP210, RSPH10B2, C11orf97, SAMD15, CFAP161, CLXN, C22orf15, CFAP157, DRC3, DRC5, HOATZ, DNAH9, SPATA4, ARMC3, CFAP52, CCDC30, CFAP70, FOXJ1, DNALI1, DNAAF11, DZANK1, CCNA1, RIBC2, MYCBPAP, CCDC170, EFCAB6, CFAP61, DNAI1, RIBC1, FBXW10, EFCAB10, DRC7, CFAP95, ADGB, DNAAF3, DAW1, NPHP1, CIMIP2C, ODAD2, C7orf57, TEKT2, CFAP77, FAM227A, RSPH10B, CFAP46, DNAI7, MAK, TMEM232, TTC16, TEKT4, EFCAB12, CDHR4, C1orf87, RSPH4A, SPAG17, CFAP107, DNAH10, CFAP58, FNDC11, CFAP299, TTC23L, CNGA4, CIMAP3, CFAP74, DRC12, CCDC180, IQCK, TOGARAM2, CCDC33, DYDC2, PPP1R42, ENKUR, CFAP96, TEKT1, MORN1, CCDC157, LRRC23
Column: 41598_2020_66453_MOESM2_ESM.xlsx-Signature-Human_motile_cilia_associated_signature_and_evidence
Caption: Supplementary Information2

Genes (228): SPAG17, CFAP100, NPHP1, CFAP144, KIAA2012, LEKR1, SAXO4, CFAP95, ROPN1L, APOBEC4, WDR93, SAXO2, ZNF474, CCDC157, TMEM232, VWA3B, DNAH9, TEKT2, DNAAF6, MAP3K19, CFAP184, CLXN, SPA17, LMNTD1, MARCHF10, SPATA18, ZMYND10, TTC34, MAK, C22orf15, CFAP141, EFCAB12, DRC10, CATSPERD, CIMAP3, RSPH1, DEUP1, CFAP210, CCDC24, LRGUK, DNAI7, IQCH, CFAP61, AKAP14, CFAP43, C1orf87, DNALI1, EFHB, ADGB, KIF24, LRRC23, RSPH9, PACRG, ZEB2, CCNA1, CFAP45, DCDC1, UBXN10, TEKT1, TOGARAM2, TTC16, NEK10, CFAP57, DNAI2, LCA5L, FOXJ1, CCDC33, HYDIN, PIH1D2, PIERCE1, WDR38, ENKUR, CFAP70, SPAG6, CABCOCO1, TSNAXIP1, MDH1B, DNAAF1, CIMIP1, IQUB, CDHR3, CFAP99, RIBC1, C11orf97, TEX9, HOATZ, DNAI3, ZC2HC1C, DRC12, EFCAB10, DNAH12, FBXL13, C11orf16, DNAAF8, ODAD4, CFAP107, SPMIP6, TSGA10, CFAP251, FBXW10, DNAH6, FBXO15, C2orf81, DRC5, DRC7, DYDC2, CFAP53, SPAG8, RSPH14, LRRC74B, DNAH2, CDHR4, RSPH10B, LRRC46, CCDC74B, RGS22, AK8, ARMC3, MNS1, DNAI4, BTG4, DZANK1, SAMD15, PPP1R42, NME9, CCDC81, CFAP300, CCDC13, DRC3, MORN1, CIMIP2C, CFAP126, AGBL2, CFAP58, STK33, TIGD4, ARMC2, FAM227A, CFAP47, SPATA17, SPATA4, IQCK, CCDC146, ANKFN1, CFAP90, LRRC34, CAPSL, PPIL6, MORN3, EFCAB6, BBOF1, DTHD1, SPATS1, CFAP299, MAPK15, CFAP52, DRC2, EFHC2, LRRC18, DAW1, SPACA9, DRC9, TMEM270, FHAD1, FLACC1, LRRC71, CFAP65, FANK1, ZNF487, SDR42E2, FRMPD2, CFAP46, CFAP20DC, CFAP96, ODAD1, IL5RA, CNGA4, RSPH4A, CFAP77, ZNF273, CCDC170, TEKT3, C7orf57, EFHC1, DRC1, DNAAF3, CCDC30, C6orf118, ZBBX, CFAP161, ANKUB1, TTC29, ODAD3, TTC23L, ECT2L, FAM81B, LRRC43, CFAP54, CFAP157, ZMYND12, NEK11, LRRIQ1, VWA3A, MYCBPAP, DNAH10, CATIP, FNDC11, CFAP263, CCDC180, CCDC60, DNAJB13, RIBC2, CCDC40, CCDC148, DNAI1, CFAP74, CFAP206, CFAP276, ODAD2, CFAP91, RSPH10B2, TEKT4, PRR29, MORN5, CIMIP6, DYNLRB2, NEK5, DNAAF11
Column: 41598_2020_66453_MOESM2_ESM.xlsx-Signature-Unnamed_2
Caption: Supplementary Information2

Paper: PMC7331728 (part 3 of 3)
